Paper: PMC12302604
Gene lists read by software from the paper's tables and supplementary files (Rummagene). Names were converted to human gene symbols, whatever the organism studied; row order is not kept.

Column: 40478_2025_2055_MOESM5_ESM.xlsx-Sheet1-Unnamed_0
Genes (25): MAGEA2, WIF1, MAGEB2, MYC, MAGEB10, MAGEB5, MAGEA11, MAGEA4, MAGEA1, MAGEA10, MAGEB1, MAGEA9, MAGEB3, MAGEA8, MAGEB18, MAGEA12, MAGEC3, MAGEB16, MAGEB17, MAGEB4, MAGEC1, DKK1, MAGEB6, MAGEC2, HHIP
